Source: Rummagene, which extracts columns of genes from supplementary tables. Genes are given as human symbols even where the study used another organism, and not in the table's order.

Genes (34): ADH1B, ALDOC, C6, CAV1, CIDEA, COL15A1, DBI, DGAT2, DHCR24, ECHDC1, EGFLAM, FADS1, FASN, FMOD, GPAM, GPX3, HILPDA, IDH1, INSIG1, KANK4, KLB, LAMB3, LRRN3, MAL2, ME1, MOCS1, NNAT, PMEPA1, SCD, SFRP2, SREBF1, TENM4, THBS4, TUBB2A
Column: nutrients-11-00639.nxml--Gene
Caption: of at least 0.4 between the lowest and the highest weight loss quartile (see **Table 2**)  Up- and downregulated genes (p-value < 0.05; log2 fold change >0.4) for comparisons between highest- and lowest weight loss quartile (n = 138)SymbolFADS1SCDSFRP2THBS4GPAMALDOCCOL15A1KLBPMEPA1NNATME1CAV1ECHDC1TUBB2AHILPDADHCR24LRRN3DGAT2KANK4DBILAMB3INSIG1IDH1FMODSREBF1MAL2FASNTENM4C6LOC646688CIDEAADH1BMOCS1GPX3EGFLAM

Paper: PMC6471921
